Paper: PMC10334286
Gene lists read by software from the paper's tables and supplementary files (Rummagene). Names were converted to human gene symbols, whatever the organism studied; row order is not kept.

Column: Table_1.docx-1-Gene
Caption: that only the line of therapy was significantly associated with ORR and PFS ( **Table S1**)  Click here for additional data file
Genes (14): ATM STK11 TP53 GNAS ERBB2 PIK3CA KRAS EGFR LRP1B EPHA3 SMARCA4 PTEN RB1 FAT1

Column: Table_3.xlsx-mutations-Gene
Caption: examined the association between MSAF and clinical variables and found no significant association ( **Table S3**)  Click here for additional data file
Genes (207): EP300 PDK1 CSF1R RAD50 FOXL2 RET AKT3 LHCGR INPP4B TNFRSF11A TAP2 KRAS LZTR1 CBL JAK2 SMARCB1 MYCN FANCD2 ZNF703 KMT2B MPL MLLT3 PAX5 SPRY4 NSD1 SF3B1 PRKN PDGFRA BRCA1 CCND1 MYC NF2 MAP3K1 PGR FLT4 PPM1D EGFR FLCN WAS FANCL TSC1 GRIN2A PRF1 FLT3 DICER1 NTRK3 CDK12 DUSP2 DNMT3A GRM3 PRKCI SPRED1 CD274 BRCA2 PARP1 TPMT LRP1B RARA SMARCA4 CYLD RUNX1 TNFAIP3 PLCB4 GNAS TP53 CDKN2A NRG1 ASXL1 ARID1B JARID2 PPARD SMAD3 STK11 DPYD PDCD1 ATRX TP63 BUB1B CASP8 TAP1 AXL DDR2 FH KEAP1 TSC2 NOTCH2 DENND1A PMS1 ABCB1 MEN1 PHOX2B IGF2 SMAD4 NFKBIA ARID1A EZR GATA2 QKI TERT WRN XPC IDH1 MET AURKB ARAF PDE11A WT1 CREBBP AR PALLD KDM5A PTEN KMT2A KIT POLE FLT1 MSH2 HDAC9 HGF PAK3 APC MAP2K1 BLM ETV6 NF1 SOX2 FANCC FOXA1 CDKN1C CHD8 RAD54L BRD4 FAT1 JUN RNF43 CBLB FGFR2 SMO FBXW7 ALK AMER1 CHD4 SDHA MRE11 RAF1 MCL1 PIK3R2 PKHD1 NFE2L2 RB1 JAK1 RPTOR CYP2D6 IFNGR1 PTCH1 NKX2-1 PPP2R1A MYH9 EPHA3 ATR GRM8 PREX2 CYP2D7 IL7R CHEK2 STAG2 BAD RELN PDGFRB CDK4 EPHA5 ASCL4 SETBP1 ERBB4 KDR VHL EXT2 HRAS BARD1 RHOA ERBB3 MLH1 ERBB2 NTRK2 PMS2 CUL3 EPHA2 FANCA BRAF PIK3CA FGFR3 CRKL FGFR1 RUNX1T1 SETD2 ATM B2M NOTCH1 NRAS ERCC3 THADA BAP1 JAK3 TET2 PBRM1 MGMT MDM2
